Paper: PMC10337076
Gene lists read by software from the paper's tables and supplementary files (Rummagene). Names were converted to human gene symbols, whatever the organism studied; row order is not kept.

Column: 12931_2023_2478_MOESM10_ESM.xlsx-Additional_Table_2-Unnamed_1
Caption: Immunostaining of viable PBMC was conducted employing a panel of **1**  Additional file 10: Table 1. Multi-parameter flow cytometry panel. Table 2. Differentially expressed genes comparing acute versus convalescent visits. Table 3. Pathways analysis for modules A-K
Genes (1812): A3GALT2 ABCC3 ABCD1 ABCF1 ABLIM1 ABLIM3 ABR ABT1 ABTB3 ACE ACIN1 ACKR3 ACOT4 ACOX2 ACRBP ACSL1 ACSL4 ACTG1 ACTR5 ACVR2B ADAM17 ADAM9 ADAMTS10 ADAMTS2 ADAP2 ADGRA3 ADGRB2 ADGRE2 ADGRL1 ADI1 ADIPOR1 ADM ADNP2 ADPRH ADRA2A AFF1 AFMID AGAP1 AGFG1 AGPAT2 AGTRAP AHCYL1 AHNAK AHR AJAP1 AK5 AKAP19 AKAP8 AKIRIN2 AKR1C3 ALAS2 ALCAM ALDH1A2 ALDH1L2 ALDH3B1 ALDH5A1 ALDOA ALKBH8 ALMS1 ALOX12 ALOX15B ALOX5 ALOX5AP ALPL ALS2CL AMER1 AMPH ANAPC1 ANAPC16 ANG ANK3 ANKRD29 ANKRD34B ANKRD36 ANKRD40 ANKRD52 ANKRD55 ANKRD9 ANLN ANO9 ANPEP ANXA1 ANXA2 ANXA5 AP1B1 AP1M2 AP1S1 AP3B1 AP3M2 AP5B1 APBA3 APBB1 APCDD1 APLP2 APOL3 APOL6 AQP10 AQP9 AREG ARFIP1 ARHGAP18 ARHGAP24 ARHGAP29 ARHGAP6 ARHGEF39 ARHGEF40 ARID4B ARID5B ARIH2 ARL11 ARL4A ARL4C ARMCX4 ARPC1B ARPC3 ARPC4 ARPC5 ARRB2 ARSD ASAH1 ASAP2 ASCC1 ASGR2 ASL ASPH ASPM ASPNAT ASXL1 ATG14 ATOH8 ATOSB ATP1B1 ATP6AP1 ATP6V0A1 ATP6V0B ATP6V0E1 ATP6V1A ATP6V1F ATXN2L ATXN7L2 AURKB AXIN2 B3GNT7 BACC1 BACE2 BARD1 BASP1 BBS2 BCAT1 BCKDK BCL11B BCL2L11 BCL7B BCL9L BCOR BEND2 BEST1 BEX2 BFAR BHLHE40 BHLHE41 BICDL1 BIRC5 BLK BLVRB BMP6 BMS1 BOD1 BRI3 BSG BST1 BTBD19 BTK BTLA BTN3A3 BTRC BUD23 BYSL C11orf24 C12orf57 C15orf40 C19orf33 C19orf38 C1GALT1C1 C1QA C1QB C1QC C1RL C1orf162 C1orf35 C2 C3 C3AR1 C4BPB C5 C5AR1 C5AR2 C6orf136 C9orf78 CA1 CA5B CABP5 CALM2 CAMK2N1 CAMK4 CANX CAP1 CAPG CAPN1 CAPNS1 CAPZB CARD6 CARS1 CASP6 CASZ1 CATSPER1 CAV1 CAVIN2 CCDC120 CCDC146 CCDC32 CCDC43 CCDC6 CCDC71L CCDC85C CCL20 CCNA2 CCNB2 CCND1 CCND2 CCND3 CCNH CCNT1 CCR2 CCSAP CD14 CD151 CD160 CD163 CD163L1 CD1A CD1D CD200 CD247 CD28 CD2AP CD302 CD40LG CD5 CD53 CD6 CD63 CD72 CD84 CD93 CDA CDAN1 CDC42BPB CDC50B CDCA2 CDCA3 CDCA7 CDH1 CDH24 CDK1 CDK12 CDK14 CDK17 CDK19 CDK5 CDK5RAP1 CDKN2AIP CDKN2B CDR2 CDS1 CDT1 CEACAM4 CEBPB CEBPD CELSR2 CENPC CENPM CENPV CEP135 CEP55 CEPT1 CES1 CETP CFAP161 CFL1 CFLAR CFP CH25H CHD1 CHD3 CHD8 CHP1 CHPT1 CHRNA2 CHST11 CHST15 CHST8 CIAO2A CIAPIN1 CIB2 CINP CKAP2L CKB CLCN4 CLDN5 CLEC10A CLEC1B CLEC2L CLEC4C CLEC4D CLEC4E CLEC7A CLHC1 CLIC1 CLTA CLTCL1 CLU CMTM5 CNIH4 CNOT12 CNPY4 CNR1 COL13A1 COL26A1 COL6A1 COL6A2 COPS7B CORO1B CORO1C CORO2B CPM CPNE5 CPNE8 CPXM1 CR1 CR1L CREB5 CREG1 CREM CRHBP CRISPLD2 CRLS1 CRY1 CRY2 CSF2RA CSF3R CSGALNACT2 CSTA CTDSP1 CTDSPL CTIF CTNNA1 CTPS1 CTSA CTSB CTSD CTSH CTSW CTSZ CTTN CTU2 CUBN CUL2 CUX2 CWC27 CXCL1 CXCR2 CYB561 CYB5R1 CYB5R2 CYB5R4 CYBA CYBB CYBC1 CYGB CYLD CYP1B1 CYP46A1 CYP4F3 CYREN CYRIA DAAM2 DAB2 DAB2IP DACT1 DAG1 DAPK1 DBH DBNL DCAF1 DDHD1 DDR1 DDX20 DDX24 DDX39B DDX5 DDX51 DDX6 DENND2C DENND3 DENND5B DENND6A DEPDC1 DEPDC1B DEPDC7 DGAT2 DGCR6 DGCR8 DHPS DHRS13 DHRS3 DHX34 DHX40 DHX9 DIPK1B DIS3L2 DLEU7 DLGAP5 DNAH8 DNAJC27 DNASE1L3 DNMBP DNPEP DNTTIP1 DOCK3 DOCK4 DOCK5 DOCK9 DOK3 DPYSL4 DRC5 DSC2 DSEL DSN1 DTX3 DUS2 DUSP1 DUSP6 DUSP8 DYNC1I2 DYNC2I2 DYRK2 DYSF E2F2 E2F8 EAF2 EBF1 EBI3 ECE2 ECHDC2 ECHDC3 EDNRB EDRF1 EFHC2 EFL1 EFNB1 EGF EGFL7 EGLN3 EGR1 EHD3 EI24 EIF3A EIF4G2 EIF5A EIF5AL1 EIF6 ELOVL4 ELOVL7 ELP1 EMC8 ENC1 ENHO ENKUR ENO1 ENO2 ENPP2 ENTPD1 EPB41 EPB41L4A EPGN EPHA2 EPHA4 EPHB1 EPHB2 EPHB3 EPHX2 ERG ERGIC1 ERLIN1 ERP27 ESAM ETHE1 ETNK2 ETS2 EVA1B EVI2B EVL F12 F13A1 F5 FAH FAM151B FAM177B FAM20A FAM20C FAM222B FAN1 FAR2 FASLG FASTKD2 FAT4 FAXDC2 FBL FBN2 FBP1 FBXO21 FBXO31 FBXO32 FBXO44 FCAR FCER1A FCER1G FCGR1A FCGR2B FCHO2 FCRL1 FCRL5 FCRL6 FCRLA FERMT3 FES FEZ1 FFAR3 FGD2 FGD4 FGF9 FGFBP2 FGFR1 FGFR2 FGR FHIP1A FHIT FKBP1A FKBP5 FLCN FLI1 FLT3 FLVCR2 FMN1 FMO5 FN1 FNDC3B FOLR3 FOXJ3 FOXN2 FOXO3 FOXO3B FPR1 FPR2 FRAT1 FSD1L FSTL1 FTL FUCA2 FXYD6 FZD8 G6PD GAA GAB1 GAB2 GABPB1 GADD45G GAL3ST4 GALK1 GALNT12 GALNT14 GALNT2 GALNT3 GALT GAPDH GAPT GAS2L1 GASK1B GATA1 GATA6 GATD3 GBGT1 GCA GCNT1 GCNT4 GDF7 GEMIN7 GFI1B GFPT1 GGH GGT7 GINS1 GLDC GLDN GLIPR1 GLIPR2 GLOD4 GLRX GLT1D1 GLUL GM2A GMIP GNA12 GNAI1 GNG11 GNG5 GNLY GNPDA1 GNS GOLGA7 GOLGA7B GOLGA8A GP9 GPANK1 GPER1 GPI GPNMB GPR141 GPR15 GPR160 GPR174 GPR34 GPR42 GPR84 GPRASP1 GPX1 GRAMD1B GRAMD1C GRB10 GRIK4 GRINA GRIP1 GRK3 GRN GSN GSR GSTO1 GSTZ1 GTF3C4 GTPBP1 GUCY1B1 GUCY2C GUSB GZMM H1-0 H2AC6 H2AZ2 H2BC11 H2BC12 H2BC15 HABP4 HACL1 HAL HAPLN3 HAUS1 HAUS4 HAVCR1 HAVCR2 HBA1 HBA2 HBB HBD HBG1 HBG2 HCFC2 HCK HCLS1 HDAC8 HEG1 HELB HEMGN HERPUD1 HEXB HGF HIC1 HINT1 HIPK2 HIPK3 HIVEP1 HJURP HK2 HK3 HLX HM13 HMGB2 HOMER3 HOOK1 HOXA5 HP HPGD HPR HS1BP3 HSBP1 HSD17B4 HSPA4 HSPA9 HSPB1 HTATSF1 HTRA1 ICA1 ICAM5 IDH1 IFFO2 IFNGR1 IFNGR2 IGF1 IGF1R IGFBP3 IGFBP7 IGLL1 IGSF9B IKBIP IL10 IL11RA IL12RB2 IL13RA1 IL18 IL18RAP IL1R2 IL1RAP IL21R IL2RB ILF3 INHBA INKA1 INKA2 INPP5K INSR INTS15 IQGAP1 IRAG1 IRAK3 IRAK4 IRF1 IRF2BP2 IRF5 IRF8 IRS2 ISCA1 ISCU ISG20 ISOC2 ITFG2 ITGA2B ITGA9 ITGAL ITGAM ITGB1 ITGB3 ITGB5 ITGB7 ITM2A JADE1 JADE3 JAM2 JARID2 JAZF1 JCHAIN JDP2 JHY JMY JOSD1 KATNAL1 KCNE1 KCNE3 KCNJ15 KCNJ2 KCNK10 KCNMA1 KCTD12 KDELR1 KDM2A KDM3A KHNYN KIAA1191 KIAA1671 KIF11 KIF13B KIF15 KIF18B KIF20A KIF21A KIF22 KIF27 KIF4A KIR2DL4 KIRREL3 KL KLF12 KLF4 KLF9 KLHDC2 KLHL14 KLHL2 KLHL25 KLHL26 KLHL3 KLHL8 KLRB1 KLRC2 KMT2A KPNA2 KREMEN1 KRT5 KRT81 KRT86 L3HYPDH LACC1 LAIR1 LAMA5 LAMC1 LAMP2 LAMP5 LAPTM5 LAT LCN2 LCN8 LCORL LDLRAD3 LGALS1 LGALS3 LGALSL LGR6 LHFPL2 LHFPL6 LILRA1 LILRA2 LILRA4 LILRA6 LILRB1 LILRB2 LILRB3 LILRB4 LILRB5 LIMS2 LIN7A LINGO3 LLGL1 LLGL2 LMBR1L LMO4 LMTK1 LMTK2 LOC124903372 LOXL3 LPCAT2 LPL LRATD2 LRIG1 LRP1 LRP6 LRRC36 LRRC37B LRRK1 LRRK2 LRRN2 LRRN3 LSG1 LSS LTA LTA4H LTB LTBP1 LTBP3 LTBR LUZP1 LY6G6F LY86 LY96 LYL1 LYPD3 LYRM4 LYSMD2 LYSMD4 MACROD2 MACROH2A1 MAFB MAFG MAL MAML3 MAN1A1 MANBA MAOA MAP2K1 MAP3K7CL MAPRE2 MARCHF1 MARCHF2 MARCO MARVELD1 MARVELD3 MATK MBD2 MBIP MCC MCEMP1 MCTS1 MDC1 MDK ME3 MED11 MED6 MEIS1 MERTK MET METTL25B METTL9 MFGE8 MFSD1 MGAM MGAT1 MGAT5 MGAT5B MGST1 MICU1 MIDEAS MKI67 MKNK1 MMP14 MMP19 MMP23B MMP25 MMRN1 MN1 MND1 MNDA MOAP1 MOB3B MOV10 MPG MPIG6B MPO MPP1 MPP2 MPST MRGBP MRPL15 MS4A4A MS4A6A MSR1 MSRB1 MTARC1 MTCH2 MTFP1 MTIF2 MTMR3 MTR MTSS1 MYADM MYB MYBL1 MYCBP MYH10 MYH9 MYL12A MYL9 MYLK MYO1G MYO6 MYO7A MYO7B MZB1 N4BP1 NAA35 NACC2 NAGLU NAIP NAP1L5 NAPG NAPRT NBEAL1 NCALD NCAPH2 NCF2 NCF4 NCOR2 NCR3 NCS1 NDRG2 NDST1 NDUFB3 NDUFB5 NECTIN1 NELL2 NETO1 NETO2 NFAM1 NFATC2 NFE2 NFIA NFIL3 NFKB1 NFRKB NGDN NGFR NINJ2 NIT1 NKD1 NKG7 NLGN2 NLRC4 NLRC5 NLRP12 NLRP3 NMNAT2 NMT2 NNMT NOG NOL3 NOL9 NOP10 NPL NPPA NPTN NPTX2 NR1D1 NR1D2 NR3C1 NRCAM NRGN NRM NRP1 NSUN7 NT5DC2 NT5M NTSR1 NUDT11 NUDT16 NUDT16L1 NUMB NUP133 NUP153 NUP50 NUSAP1 OAZ1 OLAH OLFM1 OLFML2A OLFML2B OPLAH OPN1SW OPTN ORMDL3 OSBP OSCAR OSR2 OTUD3 OTULIN P2RX5 P2RY1 P2RY12 P2RY6 P3H2 P4HA1 PABPC1 PACS2 PACSIN1 PACSIN2 PADI4 PAFAH2 PAOX PAPSS1 PAQR4 PARD6B PARVB PASK PAXBP1 PC PCDH1 PCDH9 PCLAF PCMTD2 PCNX2 PCSK6 PCTP PCYT1B PDCD4 PDE4D PDE4DIP PDE9A PDIA4 PDIA5 PDZD4 PDZK1IP1 PEAR1 PEBP1 PEG10 PELI1 PER3 PF4 PF4V1 PFKFB4 PGA3 PGA4 PGA5 PGAM1 PGAM4 PGD PGGHG PGPEP1 PGRMC1 PGRMC2 PHC2 PHEX PHF1 PHF5A PHLDB3 PHLPP2 PICK1 PIK3CA PIK3CG PIK3R5 PITHD1 PKDREJ PKHD1L1 PKM PKP2 PLA2G4B PLAAT1 PLB1 PLBD1 PLBD2 PLCB4 PLCL1 PLCXD2 PLD1 PLD3 PLD4 PLEKHG4 PLEKHG5 PLIN2 PLIN3 PLK1 PLOD1 PLOD2 PLOD3 PLP2 PLTP PLXDC1 PLXDC2 PLXNC1 PMEL PMS1 PNMA5 PNMA6A POLB POLR1A POLR1C POLR2E POLR3E POU2AF1 POU6F1 PPARG PPBP PPHLN1 PPIA PPM1J PPP1R13B PPP2R1B PPP2R2B PPP4R1 PPRC1 PRAM1 PRCD PRDM1 PRDX3 PRDX4 PREX1 PRIMPOL PRKAR2B PRKCE PRKCH PRKRA PRMT7 PROK2 PROM1 PROS1 PRR16 PRR29 PRR5L PRRC2C PRRG4 PRSS22 PRSS23 PRUNE2 PRXL2A PSD3 PSIP1 PSME4 PTAFR PTCH1 PTEN PTGER2 PTGS1 PTK2B PTK7 PTPN12 PTPN18 PTPN4 PTPRJ PTPRS PVALB PWWP2B PYCARD PYGL PZP QPCT QSOX1 RAB11FIP5 RAB13 RAB15 RAB20 RAB31 RAB32 RAB40C RAB7A RALGAPA1 RANBP2 RAP1GAP2 RAPGEF5 RARG RASA1 RASD1 RASD2 RASGRF2 RASGRP1 RASGRP4 RASSF4 RBM22 RBM24 RBM25 RBM47 RBM48 RBP7 RCE1 RCSD1 REEP5 RELA RELB RENBP RESF1 RGL4 RGPD3 RGPD4 RGPD5 RGPD6 RGPD8 RGS18 RGS3 RHBDF2 RHOA RHOB RHOBTB1 RHOG RHOH RIC1 RIOK1 RIPK1 RIPOR3 RMC1 RMDN1 RMDN3 RMI2 RNASE1 RNASE2 RNASE3 RNASE6 RNF114 RNF130 RNF135 RNF144A RNF144B RNF146 RNF175 RNF38 RNMT ROBO3 RPE RPL21 RPL30 RPL32 RPL34 RPL38 RPS12 RPS14 RPS18 RPS20 RPS25 RPS26 RPS27A RPS28 RPS29 RPS6 RPS6KA5 RPS6KL1 RPS7 RRAD RRM2 RRP1B RTL10 RTL8C RTN3 RUMY1 RUMY2 RUMY4 RUNDC1 RUNX2 RUNX3 RUSC2 RXFP2 S100A10 S100A11 S100A12 S100A8 S100A9 S100P S1PR5 SACK1F SAMSN1 SAP30 SAP30BP SAPCD2 SAR1A SART1 SAT1 SAXO2 SBK1 SCAF8 SCAMP5 SCIMP SCN2A SCN9A SCPEP1 SCT SDC2 SDC3 SDC4 SDCBP SEC14L1 SEC14L5 SEC22C SECISBP2 SECTM1 SEL1L3 SELENBP1 SELL SELP SEMA3C SEMA3G SEMA4A SEMA4C SEPTIN1 SEPTIN5 SEPTIN6 SEPTIN9 SERINC2 SERPINA1 SERPINB1 SERPINB10 SERPINB2 SERPINE1 SERPINE2 SERPINF1 SESN1 SESTD1 SEZ6L SFI1 SFMBT1 SFPQ SGCE SGF29 SGMS2 SH2B2 SH2B3 SH2D4A SH3BGRL SH3BGRL2 SH3BGRL3 SH3BP2 SH3BP5 SH3PXD2A SH3PXD2B SH3TC1 SH3TC2 SHD SHF SHKBP1 SHMT2 SHROOM1 SHTN1 SIAH3 SIDT2 SIGIRR SIGLEC10 SIGLEC11 SIGLEC14 SIGLEC16 SIGLEC7 SIGLEC9 SIL1 SIN3A SIPA1L2 SIRAL2 SIRPA SIRPB1 SIRPB2 SIRPD SKA1 SKA3 SKAP1 SKAP2 SKP1 SLA SLAMF6 SLC11A1 SLC16A10 SLC16A3 SLC16A6 SLC16A8 SLC19A1 SLC19A2 SLC1A1 SLC1A3 SLC22A15 SLC22A16 SLC24A3 SLC24A4 SLC25A25 SLC25A28 SLC25A30 SLC25A37 SLC25A38 SLC25A5 SLC26A8 SLC28A3 SLC2A5 SLC31A2 SLC32A1 SLC35B3 SLC35E3 SLC35F3 SLC36A1 SLC38A10 SLC40A1 SLC41A1 SLC43A2 SLC49A3 SLC4A1 SLC4A3 SLC4A4 SLC6A12 SLC7A6OS SLC7A7 SLC8A1 SLC8A3 SLC9A6 SLC9A7 SLC9D1 SLCO4A1 SLFN12L SLFN5 SLFNL1 SLITRK5 SMAD1 SMAP2 SMARCD1 SMARCD3 SMC1B SMIM3 SMOX SMPD3 SMPD4 SMPDL3A SMTN SMYD5 SNCA SNX10 SNX2 SNX21 SNX22 SNX5 SON SORBS1 SORBS3 SORCS2 SORCS3 SORT1 SOX13 SOX4 SPARC SPATA13 SPATA6 SPATA6L SPATC1 SPDYC SPIDR SPNS1 SPOCD1 SPOUT1 SPRY1 SPRY2 SPTA1 SPTB SPTBN1 SPTLC2 SPTSSA SPX SRD5A1 SRGAP1 SRGAP2B SRGAP2C SRRM1 SRRT SSH2 SSX2IP ST14 ST3GAL2 ST3GAL5 ST6GALNAC1 ST6GALNAC2 ST6GALNAC3 ST8SIA1 STAB1 STAP1 STARD13 STARD5 STAT4 STEAP1B STEEP1 STK16 STK3 STK35 STMN3 STOML1 STRADB STS SUCO SURF6 SUSD4 SWAP70 SYCP2L SYDE2 SYK SYNE1 SYNE2 SYNM SYTL2 TAF5L TAGLN2 TAL1 TALDO1 TAPBP TAPT1 TARBP1 TBC1D1 TBC1D2 TBC1D30 TBC1D4 TBC1D8 TBX21 TBXAS1 TCEA3 TCEAL9 TCF7 TCHP TCIRG1 TCL1A TCN2 TDRD9 TDRP TEF TENM1 TENT4A TENT4B TESPA1 TFDP2 TFEB TFEC TFPI TFRC TG TGFBR3 THAP7 THBS1 THEMIS2 THOC1 THRB TIFAB TIMM44 TIMP1 TIMP2 TK1 TK2 TKFC TKT TLDC2 TLE1 TLE2 TLR2 TLR3 TLR4 TLR5 TLR8 TM6SF1 TMBIM4 TMEM106A TMEM120A TMEM144 TMEM150B TMEM165 TMEM201 TMEM255B TMEM38A TMEM40 TMEM63A TMEM63B TMEM87A TMEM8B TMEM91 TMIGD3 TMOD1 TMSB15B TMT1A TMT1B TNFAIP6 TNFRSF17 TNFRSF25 TNFSF13 TNFSF4 TNFSF8 TNIK TNS1 TNS3 TOB1 TOLLIP TOMM7 TOP2A TOX TP53I3 TP53INP1 TPBGL TPCN2 TPD52 TPD52L2 TPI1 TPM2 TPP1 TPP2 TPPP3 TPST1 TRAF1 TRAF2 TRAF3IP3 TRAF4 TRAF5 TRAF7 TRANK1 TRAPPC1 TRAPPC3L TREM1 TREML1 TREML2 TREML4 TRIAP1 TRIB1 TRIM27 TRIM37 TRIM58 TRIM62 TRIM7 TRIO TRIQK TRMT44 TRPV4 TSC22D3 TSEN54 TSHR TSHZ3 TSPAN14 TSPAN32 TSPAN5 TSPAN9 TSPO TSPOAP1 TSPYL4 TSSK4 TST TTC21B TTC28 TTC39C TTYH2 TUBB1 TUFT1 TUT7 TXK TXLNG TXNDC17 TXNDC5 TYROBP UACA UAP1L1 UBASH3A UBE2C UBE2J1 UBFD1 UBL7 UBTF UBXN2B UCHL1 UCP2 UGGT2 UGT8 UNC5A UPP1 URGCP USP36 USP42 USP6NL USP8 UXS1 VASH2 VAV3 VCAN VIL1 VIM VIPR2 VNN1 VNN2 VPREB3 VPS11 VSIG2 VSIG4 VSIR VSTM1 VWA8 VWF WAS WASF1 WDR47 WDR48 WDR82 WDR83 WDR89 WDSUB1 WEE1 WFDC1 WHAMM WIPI1 WNT7A XK XRCC4 YAF2 YBX3 YIF1B YME1L1 YWHAH ZAP70 ZBED2 ZBED3 ZBTB10 ZBTB11 ZBTB16 ZBTB18 ZBTB47 ZC3H18 ZCCHC12 ZDBF2 ZDHHC11B ZDHHC18 ZDHHC20 ZEB2 ZFAND4 ZFAND5 ZFP36 ZNF136 ZNF142 ZNF185 ZNF263 ZNF318 ZNF329 ZNF449 ZNF483 ZNF512B ZNF527 ZNF549 ZNF565 ZNF571 ZNF599 ZNF618 ZNF619 ZNF621 ZNF669 ZNF682 ZNF683 ZNF691 ZNF711 ZNF862 ZPR1 ZSCAN25 ZYX ZZZ3

Column: 12931_2023_2478_MOESM10_ESM.xlsx-Additional_Table_2-Unnamed_8
Genes (1826): A3GALT2 ABCC3 ABCD1 ABCF1 ABLIM1 ABLIM3 ABR ABT1 ABTB3 ACE ACIN1 ACKR3 ACOT4 ACOX2 ACRBP ACSL1 ACSL4 ACTG1 ACTR5 ACVR2B ADAM17 ADAM9 ADAMTS10 ADAMTS2 ADAP2 ADGRA3 ADGRB2 ADGRE2 ADGRL1 ADI1 ADIPOR1 ADM ADNP2 ADORA3 ADPRH ADRA2A AFF1 AFMID AGAP1 AGFG1 AGPAT2 AGTRAP AHCYL1 AHNAK AHR AJAP1 AK5 AKAP19 AKAP8 AKIRIN2 AKR1C3 ALAS2 ALCAM ALDH1A2 ALDH1L2 ALDH3B1 ALDH5A1 ALDOA ALKBH8 ALMS1 ALOX12 ALOX15B ALOX5 ALOX5AP ALPL ALS2CL AMER1 AMPH ANAPC1 ANAPC16 ANG ANK3 ANKRD29 ANKRD34B ANKRD36 ANKRD40 ANKRD52 ANKRD55 ANKRD9 ANLN ANO9 ANPEP ANXA1 ANXA2 ANXA5 AP1B1 AP1M2 AP1S1 AP3B1 AP3M2 AP5B1 APBA3 APBB1 APCDD1 APLP2 APOL3 APOL6 AQP10 AQP9 AREG ARFIP1 ARHGAP18 ARHGAP24 ARHGAP29 ARHGAP6 ARHGEF39 ARHGEF40 ARID4B ARID5B ARIH2 ARL11 ARL4A ARL4C ARMCX4 ARPC1B ARPC3 ARPC4 ARPC5 ARRB2 ARSD ASAH1 ASAP2 ASCC1 ASGR2 ASL ASPH ASPM ASPNAT ASXL1 ATG14 ATOH8 ATOSB ATP1B1 ATP6AP1 ATP6V0A1 ATP6V0B ATP6V0E1 ATP6V1A ATP6V1F ATXN2L ATXN7L2 AURKB AXIN2 B3GNT7 BACC1 BACE2 BARD1 BASP1 BBS2 BCAT1 BCKDK BCL11B BCL2L11 BCL7B BCL9L BCOR BEND2 BEST1 BEX2 BFAR BHLHE40 BHLHE41 BICDL1 BIRC5 BLK BLVRB BMP6 BMS1 BOD1 BRI3 BSG BST1 BTBD19 BTK BTLA BTN3A3 BTRC BUD23 BYSL C11orf24 C12orf57 C15orf40 C19orf33 C19orf38 C1GALT1C1 C1QA C1QB C1QC C1RL C1orf162 C1orf35 C2 C3 C3AR1 C4BPB C5 C5AR1 C5AR2 C6orf136 C9orf78 CA1 CA5B CABP5 CALM2 CAMK2N1 CAMK4 CANX CAP1 CAPG CAPN1 CAPNS1 CAPZB CARD6 CARS1 CASP6 CASZ1 CATSPER1 CAV1 CAVIN2 CCDC120 CCDC146 CCDC32 CCDC43 CCDC6 CCDC71L CCDC85C CCL20 CCL5 CCNA2 CCNB2 CCND1 CCND2 CCND3 CCNH CCNT1 CCR2 CCSAP CD14 CD151 CD160 CD163 CD163L1 CD1A CD1D CD200 CD247 CD28 CD2AP CD302 CD40LG CD5 CD53 CD6 CD63 CD72 CD84 CD93 CDA CDAN1 CDC42BPB CDC50B CDCA2 CDCA3 CDCA7 CDH1 CDH24 CDK1 CDK12 CDK14 CDK17 CDK19 CDK5 CDK5RAP1 CDKN2AIP CDKN2B CDR2 CDS1 CDT1 CEACAM4 CEBPB CEBPD CELSR2 CENPC CENPM CENPV CEP135 CEP55 CEPT1 CES1 CETP CFAP161 CFL1 CFLAR CFP CH25H CHD1 CHD3 CHD8 CHP1 CHPT1 CHRNA2 CHST11 CHST15 CHST8 CIAO2A CIAPIN1 CIB2 CINP CKAP2L CKB CLCN4 CLDN5 CLEC10A CLEC1B CLEC2L CLEC4C CLEC4D CLEC4E CLEC7A CLHC1 CLIC1 CLTA CLTCL1 CLU CMTM5 CNIH4 CNOT12 CNPY4 CNR1 COL13A1 COL26A1 COL6A1 COL6A2 COPS7B CORO1B CORO1C CORO2B CPM CPNE5 CPNE8 CPXM1 CR1 CR1L CREB5 CREG1 CREM CRHBP CRISPLD2 CRLS1 CRY1 CRY2 CSF2RA CSF3R CSGALNACT2 CSTA CTDSP1 CTDSPL CTIF CTNNA1 CTPS1 CTSA CTSB CTSD CTSH CTSW CTSZ CTTN CTU2 CUBN CUL2 CUX2 CWC27 CXCL1 CXCR2 CYB561 CYB5R1 CYB5R2 CYB5R4 CYBA CYBB CYBC1 CYFIP1 CYGB CYLD CYP1B1 CYP46A1 CYP4F3 CYREN CYRIA DAAM2 DAB2 DAB2IP DACT1 DAG1 DAPK1 DBH DBNL DCAF1 DCAF5 DCP1A DDHD1 DDR1 DDX20 DDX24 DDX39B DDX5 DDX51 DDX6 DENND2C DENND3 DENND5B DENND6A DEPDC1 DEPDC1B DEPDC7 DGAT2 DGCR6 DGCR8 DHPS DHRS13 DHRS3 DHX34 DHX40 DHX9 DIPK1B DIS3L2 DLEU7 DLGAP5 DNAH8 DNAJC27 DNASE1L3 DNMBP DNPEP DNTTIP1 DOCK3 DOCK4 DOCK5 DOCK9 DOK3 DPYSL4 DRC5 DSC2 DSEL DSN1 DTX3 DUS2 DUSP1 DUSP6 DUSP8 DYNC1I2 DYNC2I2 DYRK2 DYSF E2F2 E2F8 EAF2 EBF1 EBI3 ECE2 ECHDC2 ECHDC3 EDNRB EDRF1 EFHC2 EFNB1 EGF EGFL7 EGLN3 EGR1 EHD3 EI24 EIF3A EIF4G2 EIF5A EIF5AL1 EIF6 ELOVL4 ELOVL7 ELP1 EMC8 ENC1 ENHO ENKUR ENO1 ENO2 ENPP2 ENTPD1 EPB41 EPB41L4A EPGN EPHA2 EPHA4 EPHB1 EPHB2 EPHB3 EPHX2 ERG ERGIC1 ERLIN1 ERP27 ESAM ETHE1 ETNK2 ETS2 EVA1B EVI2B EVL F12 F13A1 F5 FAH FAM151B FAM177B FAM20A FAM20C FAM222B FAN1 FAR2 FASLG FASTKD2 FAT4 FAXDC2 FBL FBN2 FBP1 FBXO21 FBXO31 FBXO32 FBXO44 FCAR FCER1A FCER1G FCGBP FCGR1A FCGR2B FCHO2 FCRL1 FCRL5 FCRL6 FCRLA FERMT3 FES FEZ1 FFAR3 FGD2 FGD4 FGF9 FGFBP2 FGFR1 FGFR2 FGR FHIP1A FHIT FKBP1A FKBP5 FLCN FLI1 FLT3 FLVCR2 FMN1 FMO5 FN1 FNDC3B FOLR3 FOXJ3 FOXN2 FOXO3 FOXO3B FPR1 FPR2 FRAT1 FSD1L FSTL1 FTL FUCA2 FXYD6 FZD8 G6PD GAA GAB1 GAB2 GABPB1 GADD45G GAL3ST4 GALK1 GALNT12 GALNT14 GALNT2 GALNT3 GALT GAPDH GAPT GAS2L1 GASK1B GATA1 GATA6 GATD3 GBGT1 GCA GCNT1 GCNT4 GDF7 GEMIN7 GFI1B GFPT1 GGH GGT7 GINS1 GLDC GLDN GLIPR1 GLIPR2 GLOD4 GLRX GLT1D1 GLUL GM2A GMIP GNA12 GNAI1 GNG11 GNG5 GNLY GNPDA1 GNS GOLGA7 GOLGA7B GOLGA8A GP9 GPANK1 GPER1 GPI GPNMB GPR141 GPR15 GPR160 GPR174 GPR34 GPR42 GPR84 GPRASP1 GPX1 GRAMD1B GRAMD1C GRB10 GRIK4 GRINA GRIP1 GRK3 GRN GSN GSR GSTO1 GSTZ1 GTF3C4 GTPBP1 GUCY1B1 GUCY2C GUSB GZMM H1-0 H2AB3 H2AC6 H2AC8 H2AZ2 H2BC11 H2BC12 H2BC15 H3C1 H3C10 HABP4 HACL1 HAL HAPLN3 HAUS1 HAUS4 HAVCR1 HAVCR2 HBA1 HBA2 HBB HBD HBG1 HBG2 HCFC2 HCK HCLS1 HDAC8 HEG1 HELB HEMGN HERPUD1 HEXB HGF HIC1 HINT1 HIPK2 HIPK3 HIVEP1 HJURP HK2 HK3 HLX HM13 HMGB2 HOMER3 HOOK1 HOXA5 HP HPGD HPR HS1BP3 HSBP1 HSD17B4 HSPA4 HSPA9 HSPB1 HTATSF1 HTRA1 ICA1 ICAM5 IDH1 IFFO2 IFNGR1 IFNGR2 IGF1 IGF1R IGFBP3 IGFBP7 IGL IGLL1 IGSF9B IKBIP IL10 IL11RA IL12RB2 IL13RA1 IL18 IL18RAP IL1R2 IL1RAP IL21R IL2RB ILF3 INHBA INKA1 INKA2 INPP5K INSR INTS15 IQGAP1 IRAG1 IRAK3 IRAK4 IRF1 IRF2BP2 IRF5 IRF8 IRS2 ISCA1 ISCU ISG20 ISOC2 ITFG2 ITGA2B ITGA9 ITGAL ITGAM ITGB1 ITGB3 ITGB5 ITGB7 ITM2A JADE1 JADE3 JAM2 JARID2 JAZF1 JCHAIN JDP2 JHY JMY JOSD1 KATNAL1 KCNE1 KCNE3 KCNJ15 KCNJ2 KCNK10 KCNMA1 KCTD12 KDELR1 KDM2A KDM3A KHNYN KIAA1191 KIAA1671 KIF11 KIF13B KIF15 KIF18B KIF20A KIF21A KIF22 KIF27 KIF4A KIR2DL4 KIRREL3 KL KLF12 KLF4 KLF9 KLHDC2 KLHL14 KLHL2 KLHL25 KLHL26 KLHL3 KLHL8 KLRB1 KLRC2 KMT2A KPNA2 KREMEN1 KRT5 KRT81 KRT86 L3HYPDH LACC1 LAIR1 LAMA5 LAMC1 LAMP2 LAMP5 LAPTM5 LAT LCN2 LCN8 LCORL LDLRAD3 LGALS1 LGALS3 LGALSL LGR6 LHFPL2 LHFPL6 LILRA1 LILRA2 LILRA3 LILRA4 LILRA6 LILRB1 LILRB2 LILRB3 LILRB4 LILRB5 LIMS2 LIN7A LINGO3 LLGL1 LLGL2 LMBR1L LMO4 LMTK1 LMTK2 LOC102724971 LOXL3 LPCAT2 LPL LRATD2 LRIG1 LRP1 LRP6 LRRC36 LRRC37B LRRK1 LRRK2 LRRN2 LRRN3 LSG1 LSS LTA LTA4H LTB LTBP1 LTBP3 LTBR LUZP1 LY6G6F LY86 LY96 LYL1 LYPD3 LYRM4 LYSMD2 LYSMD4 MACROD2 MACROH2A1 MAFB MAFG MAL MAML3 MAN1A1 MANBA MAOA MAP1LC3B2 MAP2K1 MAP3K7CL MAPRE2 MARCO MARVELD1 MARVELD3 MATK MBD2 MBIP MCC MCEMP1 MCTS1 MDC1 MDK ME3 MED11 MED6 MEIS1 MERTK MET METTL25B METTL9 MFGE8 MFSD1 MGAM MGAT1 MGAT5 MGAT5B MGST1 MICU1 MIDEAS MKI67 MKNK1 MLLT6 MMP14 MMP19 MMP23B MMP25 MMRN1 MN1 MND1 MNDA MOAP1 MOB3B MOV10 MPG MPIG6B MPO MPP1 MPP2 MPST MRGBP MRPL15 MS4A4A MS4A6A MSR1 MSRB1 MTCH2 MTFP1 MTIF2 MTMR3 MTR MTSS1 MYADM MYB MYBL1 MYCBP MYH10 MYH9 MYL12A MYL9 MYLK MYO1G MYO6 MYO7A MYO7B MZB1 N4BP1 NAA35 NACC2 NAGLU NAIP NAP1L5 NAPG NAPRT NBEAL1 NCALD NCAPH2 NCF2 NCF4 NCOR2 NCR3 NCS1 NDRG2 NDST1 NDUFB3 NDUFB5 NECTIN1 NELL2 NETO1 NETO2 NFAM1 NFATC2 NFE2 NFIA NFIL3 NFKB1 NFRKB NGDN NGFR NINJ2 NIT1 NKD1 NKG7 NLGN2 NLRC4 NLRC5 NLRP12 NLRP3 NMNAT2 NMT2 NNMT NOG NOL3 NOL9 NOP10 NPL NPPA NPTN NPTX2 NR1D1 NR1D2 NR3C1 NRCAM NRGN NRM NRP1 NSUN7 NT5DC2 NT5M NTSR1 NUDT11 NUDT16 NUDT16L1 NUMB NUP133 NUP153 NUP50 NUSAP1 OAZ1 OLAH OLFM1 OLFML2A OLFML2B OPLAH OPN1SW OPTN ORMDL3 OSBP OSCAR OSR2 OTUD3 OTULIN P2RX5 P2RY1 P2RY12 P2RY6 P3H2 P4HA1 PABPC1 PACS2 PACSIN1 PACSIN2 PADI4 PAFAH2 PAOX PAPSS1 PAQR4 PARD6B PARVB PASK PAXBP1 PC PCDH1 PCDH9 PCLAF PCMTD2 PCNX2 PCSK6 PCTP PCYT1B PDCD4 PDE4D PDE4DIP PDE9A PDIA4 PDIA5 PDZD4 PDZK1IP1 PEAR1 PEBP1 PEG10 PELI1 PER3 PF4 PF4V1 PFKFB4 PGA3 PGA4 PGA5 PGAM1 PGAM4 PGD PGGHG PGPEP1 PGRMC1 PGRMC2 PHC2 PHEX PHF1 PHF5A PHLDB3 PHLPP2 PICK1 PIK3CA PIK3CG PIK3R5 PITHD1 PKDREJ PKHD1L1 PKM PKP2 PLA2G4B PLAAT1 PLB1 PLBD1 PLBD2 PLCB4 PLCL1 PLCXD2 PLD1 PLD3 PLD4 PLEKHG4 PLEKHG5 PLIN2 PLIN3 PLK1 PLOD1 PLOD2 PLOD3 PLP2 PLTP PLXDC1 PLXDC2 PLXNC1 PMEL PMS1 PNMA5 PNMA6A POLB POLR1A POLR1C POLR2E POLR3E POU2AF1 POU6F1 PPARG PPBP PPHLN1 PPIA PPM1J PPP1R13B PPP2R1B PPP2R2B PPP4R1 PPRC1 PRAM1 PRCD PRDM1 PRDX3 PRDX4 PREX1 PRIMPOL PRKAR2B PRKCE PRKCH PRKRA PRMT7 PROK2 PROM1 PROS1 PRR16 PRR29 PRR5L PRRC2C PRRG4 PRSS22 PRSS23 PRUNE2 PRXL2A PSD3 PSIP1 PSMB3 PSME4 PTAFR PTCH1 PTEN PTGER2 PTGS1 PTK2B PTK7 PTPN12 PTPN18 PTPN4 PTPRJ PTPRS PVALB PWWP2B PYCARD PYGL PZP QPCT QSOX1 RAB11FIP5 RAB13 RAB15 RAB20 RAB31 RAB32 RAB40C RAB7A RALGAPA1 RANBP2 RAP1GAP2 RAPGEF5 RARG RASA1 RASD1 RASD2 RASGRF2 RASGRP1 RASGRP4 RASSF4 RASSF5 RBM22 RBM24 RBM25 RBM47 RBM48 RBP7 RCE1 RCSD1 REEP5 RELA RELB RENBP RESF1 RGL4 RGPD3 RGPD4 RGPD5 RGPD6 RGPD8 RGS18 RGS3 RHBDF2 RHOA RHOB RHOBTB1 RHOG RHOH RIC1 RIOK1 RIPK1 RIPOR3 RMC1 RMDN1 RMDN3 RMI2 RNASE1 RNASE2 RNASE3 RNASE6 RNF114 RNF130 RNF135 RNF144A RNF144B RNF146 RNF175 RNF38 RNMT ROBO3 RPE RPL21 RPL30 RPL32 RPL34 RPL38 RPS12 RPS14 RPS18 RPS20 RPS25 RPS26 RPS27A RPS28 RPS29 RPS6 RPS6KA5 RPS6KL1 RPS7 RRAD RRM2 RRP1B RTL10 RTL8C RTN3 RUMY1 RUMY2 RUMY3 RUMY4 RUNDC1 RUNX2 RUNX3 RUSC2 RXFP2 S100A10 S100A11 S100A12 S100A8 S100A9 S100P S1PR5 SACK1F SAMSN1 SAP30 SAP30BP SAPCD2 SAR1A SART1 SAT1 SAXO2 SBK1 SCAF8 SCAMP5 SCIMP SCN2A SCN9A SCPEP1 SCT SDC2 SDC3 SDC4 SDCBP SEC14L1 SEC14L5 SEC22C SECISBP2 SECTM1 SEL1L3 SELENBP1 SELL SELP SEMA3C SEMA3G SEMA4A SEMA4C SERINC2 SERPINA1 SERPINB1 SERPINB10 SERPINB2 SERPINE1 SERPINE2 SERPINF1 SESN1 SESTD1 SEZ6L SFI1 SFMBT1 SFPQ SGCE SGF29 SGMS2 SH2B2 SH2B3 SH2D4A SH3BGRL SH3BGRL2 SH3BGRL3 SH3BP2 SH3BP5 SH3PXD2A SH3PXD2B SH3TC1 SH3TC2 SHD SHF SHKBP1 SHMT2 SHROOM1 SHTN1 SIAH3 SIDT2 SIGIRR SIGLEC10 SIGLEC11 SIGLEC14 SIGLEC16 SIGLEC7 SIGLEC9 SIL1 SIN3A SIPA1L2 SIRAL2 SIRPA SIRPB1 SIRPB2 SIRPD SKA1 SKA3 SKAP1 SKAP2 SKP1 SLA SLAMF6 SLC11A1 SLC16A10 SLC16A3 SLC16A6 SLC16A8 SLC19A1 SLC19A2 SLC1A1 SLC1A3 SLC22A15 SLC22A16 SLC24A3 SLC24A4 SLC25A25 SLC25A28 SLC25A30 SLC25A37 SLC25A38 SLC25A5 SLC26A8 SLC28A3 SLC2A5 SLC31A2 SLC32A1 SLC35B3 SLC35E3 SLC35F3 SLC36A1 SLC38A10 SLC40A1 SLC41A1 SLC43A2 SLC49A3 SLC4A1 SLC4A3 SLC4A4 SLC6A12 SLC7A6OS SLC7A7 SLC8A1 SLC8A3 SLC9A6 SLC9A7 SLC9D1 SLCO4A1 SLFN12L SLFN5 SLFNL1 SLITRK5 SMAD1 SMAP2 SMARCD1 SMARCD3 SMC1B SMIM3 SMOX SMPD3 SMPD4 SMPDL3A SMTN SMYD5 SNCA SNX10 SNX2 SNX21 SNX22 SNX5 SOD2 SON SORBS1 SORBS3 SORCS2 SORCS3 SORT1 SOX13 SOX4 SPARC SPATA13 SPATA6 SPATA6L SPATC1 SPDYC SPIDR SPNS1 SPOCD1 SPOUT1 SPRY1 SPRY2 SPTA1 SPTB SPTBN1 SPTLC2 SPTSSA SPX SRD5A1 SRGAP1 SRGAP2 SRGAP2B SRGAP2C SRRM1 SRRT SSH2 SSTR3 SSX2IP ST14 ST3GAL2 ST3GAL5 ST6GALNAC1 ST6GALNAC2 ST6GALNAC3 ST8SIA1 STAB1 STAP1 STARD13 STARD5 STAT4 STEAP1B STEEP1 STK16 STK3 STK35 STMN3 STOML1 STRADB STS SUCO SURF6 SUSD4 SWAP70 SYCP2L SYDE2 SYK SYNE1 SYNE2 SYNM SYTL2 TAF5L TAGLN2 TAL1 TALDO1 TAPBP TAPT1 TARBP1 TBC1D1 TBC1D2 TBC1D30 TBC1D4 TBC1D8 TBX21 TBXAS1 TCEA3 TCEAL9 TCF7 TCHP TCIRG1 TCL1A TCN2 TDRD9 TDRP TEF TENM1 TENT4A TENT4B TESPA1 TFDP2 TFEB TFEC TFPI TFRC TG TGFBR3 THAP7 THBS1 THEMIS2 THOC1 THRB TIFAB TIMM44 TIMP1 TIMP2 TK1 TK2 TKFC TKT TLDC2 TLE1 TLE2 TLR2 TLR3 TLR4 TLR5 TLR8 TM6SF1 TMBIM4 TMEM106A TMEM120A TMEM144 TMEM150B TMEM165 TMEM201 TMEM255B TMEM38A TMEM40 TMEM63A TMEM63B TMEM87A TMEM8B TMEM91 TMOD1 TMSB15B TMT1A TMT1B TNFAIP6 TNFRSF17 TNFRSF25 TNFSF13 TNFSF4 TNFSF8 TNIK TNS1 TNS3 TOB1 TOLLIP TOMM7 TOP2A TOX TP53I3 TP53INP1 TPBGL TPCN2 TPD52 TPD52L2 TPI1 TPM2 TPP1 TPP2 TPPP3 TPST1 TRAF1 TRAF2 TRAF3IP3 TRAF4 TRAF5 TRAF7 TRANK1 TRAPPC1 TRAPPC3L TREM1 TREML1 TREML2 TREML4 TRIAP1 TRIB1 TRIM27 TRIM37 TRIM58 TRIM62 TRIM7 TRIO TRIQK TRMT44 TRPV4 TSC22D3 TSEN54 TSHR TSHZ3 TSPAN14 TSPAN32 TSPAN5 TSPAN9 TSPO TSPOAP1 TSPYL4 TSSK4 TST TTC21B TTC28 TTC39C TTYH2 TUBB1 TUBGCP5 TUFT1 TUT7 TXK TXLNG TXNDC17 TXNDC5 TXNIP TYROBP UACA UAP1L1 UBASH3A UBE2C UBE2J1 UBFD1 UBL7 UBTF UBXN2B UCHL1 UCP2 UGGT2 UGT8 UNC5A UPP1 URGCP USP36 USP42 USP6NL USP8 UXS1 VASH2 VAV3 VCAN VIL1 VIM VIPR2 VNN1 VNN2 VPREB3 VPS11 VSIG2 VSIG4 VSIR VSTM1 VWA8 VWF WAS WASF1 WDR47 WDR48 WDR82 WDR83 WDR89 WDSUB1 WEE1 WFDC1 WHAMM WIPI1 WNT7A XK XRCC4 YAF2 YBX3 YIF1B YME1L1 YWHAH ZAP70 ZBED2 ZBED3 ZBTB10 ZBTB11 ZBTB16 ZBTB18 ZBTB47 ZC3H18 ZCCHC12 ZDBF2 ZDHHC11B ZDHHC18 ZDHHC20 ZEB2 ZFAND4 ZFAND5 ZFP36 ZNF136 ZNF142 ZNF185 ZNF263 ZNF280B ZNF318 ZNF329 ZNF449 ZNF483 ZNF512B ZNF527 ZNF549 ZNF565 ZNF571 ZNF599 ZNF618 ZNF619 ZNF621 ZNF669 ZNF682 ZNF683 ZNF691 ZNF711 ZNF862 ZPR1 ZSCAN25 ZYX ZZZ3
